Gene lists read by software from the paper's tables and supplementary files (Rummagene). Names were converted to human gene symbols, whatever the organism studied; row order is not kept.

Genes (6): AQP9 ETS2 HBEGF NAMPT PLAU TNFRSF1B
Column: 41598_2024_Article_56524.nxml-Table_3-Target_genes_1

Genes (933): A2M A4GALT ABCA6 ACADM ACAP3 ACAT1 ACHE ACOT2 ACTA1 ACTL6A ADAMTS3 ADAP2 ADCYAP1R1 ADGRB1 ADGRD1 ADGRE3 ADGRG3 ADGRL1 ADM5 ADPRHL1 ADRA2C AEBP1 AFAP1L1 AFF3 AGA AGAP3 AGER AGPAT2 AGPAT3 AIFM3 AIMP2 AIRE AJUBA AKAP17A ALDH1A1 ALKBH5 ALS2 ANKRD22 ANKRD28 ANKRD44 ANKRD54 ANKS1A ANKS3 ANKZF1 ANXA10 ANXA4 ANXA5 ANXA7 AOAH APBB1IP APEX1 APOBEC3A APOBR APOE AQP9 AQR ARFGAP1 ARHGAP25 ARHGAP30 ARHGAP9 ARHGDIB ARHGEF40 ARL2BP ARMC8 ARRDC2 ASCC3 ATF3 ATF7-NPFF ATG4C ATIC ATOH8 ATP10D ATP2A3 ATP5MC3 ATRNL1 AVPI1 AXIN1 B4GALNT1 B4GALNT3 BAIAP3 BBS12 BCL2A1 BCO2 BEST1 BEST4 BGLAP BIN2 BLTP3A BMP2 BMP6 BORCS6 BRD3 BRF1 BRI3BP BRICD5 BRSK2 BTBD6 BTG2 BZW2 C19orf18 C1QC C1QL2 C1R C1S C1orf115 C1orf159 C20orf204 C2orf72 C3orf62 C5AR1 C5AR2 C6 C6orf47 CA11 CA4 CACNA1C CACNA1G CACNA1H CALCRL CALM2 CAMK2B CAP2 CAPZA1 CARD11 CARD16 CASP1 CASP10 CASP4 CASS4 CAV1 CBARP CBLN1 CBX3 CBX8 CCDC106 CCDC141 CCDC146 CCDC183 CCDC69 CCL25 CCL5 CCN4 CCNL2 CCNP CCR1 CCSAP CCT2 CCT6A CD14 CD2 CD247 CD300A CD320 CD37 CD48 CD53 CD82 CD93 CDIP1 CDK10 CDK16 CDK2AP2 CDV3 CEL CERCAM CFAP96 CFI CH25H CHMP1A CHMP7 CHODL CHPF CHST15 CHTF18 CIMAP1C CKAP5 CKS2 CLDN3 CLEC18A CLEC4E CLEC7A CLU CMC1 CMIP CNIH1 CNNM1 COA6 COBL COL13A1 COL21A1 COL23A1 COL6A2 COL7A1 COL9A2 COMMD10 COPS2 CORO1A CORO6 CPAMD8 CPNE7 CPTP CR1 CRELD2 CRLF1 CRYGS CSF2RA CSF2RB CSF3R CSPG5 CST7 CTNNAL1 CTNND1 CTSW CXCR1 CXCR2 CYGB CYP2C8 CYP2D7 CYP2E1 CYP4F3 CYTH4 CYTIP DAB2 DACT2 DAD1 DARS2 DCP2 DDX1 DDX11 DDX19A DDX21 DEGS2 DENND2C DGAT2 DHRS4L2 DHRS9 DLD DLG5 DNAJA1 DNAJB4 DNAJC5 DNER DOC2B DOCK2 DPP10 DPP7 DPY30 DPYD DRD4 DUOXA1 DUSP14 DUSP2 DYNLT4 E2F8 EBF4 EBLN2 EBPL ECD EDNRB EEF1A2 EFNA3 EFR3B EGR2 EIF2B3 EIF5 ELMO3 EMID1 ENO2 ENTREP2 EPHA2 EPN3 EPS15 EPS8 EPYC ERICH2 ESD ETS2 EVI2B EXOC4 EXT1 FABP5 FABP6 FAM156A FAM193B FAM234A FAM53B FARS2 FBXO32 FCAR FCGR2A FCGR2C FCGR3A FCGR3B FCN1 FFAR2 FGD3 FGD4 FGF17 FGL2 FGR FH FIBCD1 FICD FILIP1L FLI1 FNDC10 FOLR2 FOS FOXF2 FOXK2 FPR1 FPR2 FSCN2 FSTL3 FUBP1 G0S2 GALNT9 GAREM2 GBP5 GCA GDF3 GGT1 GIMAP4 GJC2 GLA GLI1 GLI4 GLRX3 GLT1D1 GMPR GNG7 GPALPP1 GPAT4 GPATCH2 GPR161 GPR35 GPSM1 GRIN2D GRK5 GRPEL1 GSTO1 GYG2 H3-3A HABP4 HACL1 HAND2 HBA1 HBA2 HBB HBEGF HCAR2 HCAR3 HCK HCLS1 HDHD5 HEATR1 HES4 HES6 HEXIM2 HGFAC HIC1 HK3 HLA-DMB HLA-DQB1 HNRNPLL HOXC10 HOXD9 HSF4 HSH2D HSPA6 HSPB3 HTRA3 ICAM1 ICAM3 IDE IDI1 IER2 IER5 IFI16 IFIT2 IKBKG IL10RA IL12RB2 IL1B IL2RG IL6R INPP5D IP6K1 IQGAP1 IRAG2 IRF1 ITGA4 ITGAL ITGAM ITGAX ITGB2 ITM2B JAG2 JAML JMJD1C JSRP1 KCNK3 KCNT1 KIAA0319L KIF26A KLHL17 KMT5A KPNA2 KRABD3 KRT18 KRT8 KRTCAP3 KYAT1 LAG3 LAPTM4A LAPTM5 LBHD1 LCAT LCK LCN12 LCP1 LCP2 LDHB LEF1 LGALS4 LGALS8 LHX4 LILRA5 LILRA6 LILRB2 LILRB3 LIMA1 LIMS2 LIPE LPCAT1 LRAT LRG1 LRRC10B LRRC14 LRRC24 LRRC25 LRRC38 LRRC40 LRRC8B LRRC8C LRRK2 LTB LTBP3 LUC7L LUM LYG1 LYL1 LYN LYZ MAEA MAGED4 MAGED4B MAMDC4 MAOA MAP1LC3A MAP7D2 MAPRE2 MATN1 MBD3 MBIP MBNL1 MBP MCTP2 MDFI MEDAG MEFV MERTK METRNL MGAM MGAT5 MGST2 MIB2 MIEF2 MIER2 MIGA2 MMADHC MME MMP17 MMP2 MMP25 MMP9 MNAT1 MPDU1 MPEG1 MRC1 MROH1 MRPL21 MRPL35 MRPS18C MRPS22 MS4A15 MST1 MT3 MTRFR MTRR MUC20 MVD MYL9 MYO1F MYOF MYZAP N4BP3 NAA60 NABP2 NAMPT NAT10 NBL1 NBPF3 NCAM1 NCF1 NCF2 NCKAP1L NCOA4 NDRG2 NDUFA12 NDUFAF1 NDUFB6 NDUFS1 NEIL1 NFAM1 NFATC2 NFATC4 NFE2 NFKB2 NFKBIL1 NIN NIP7 NIPSNAP2 NKAIN1 NLRP1 NLRP12 NLRP3 NOC3L NOD2 NOL3 NOLC1 NPB NPDC1 NPIPB6 NPM1 NPY1R NPY5R NQO1 NT5DC2 NTN5 NTRK2 NUDCD1 NUDT5 NYAP1 OAT OBSCN OBSL1 ODAD1 OSGIN1 OTOF OTUD4 OTUD5 OXER1 P3H3 P4HB PADI2 PADI4 PALMD PAMR1 PAQR7 PARVG PCCB PCDH17 PCDHA13 PCDHGB7 PCID2 PCK1 PCSK1N PCYT2 PDE3B PDZD4 PECAM1 PFDN4 PFKFB4 PGP PGRMC2 PHACTR4 PHC2 PHF10 PHF24 PHKA2 PHOSPHO1 PI3 PIGN PIK3AP1 PIK3CG PIK3R5 PIM1 PITPNC1 PLAU PLCB2 PLCG2 PLEK PLEK2 PLP1 PLS3 PMAIP1 PMEPA1 PMP22 PNCK PNMA8B PNMT POFUT4 POLR1B POMP PON2 PPARGC1B PPFIA3 PPP1R12C PPP1R13L PPP1R16A PPP1R16B PPP1R27 PPWD1 PRDX3 PREX1 PRKAR1B PRKCZ PRMT5 PRND PROB1 PROK2 PRORP PRPF40A PRR15 PRR29 PRR9 PRRX2 PRSS12 PRSS23 PRXL2A PSMA3 PSMA5 PSMC6 PSMD14 PSMD6 PSMG1 PSORS1C1 PSPN PTAFR PTCHD1 PTGDS PTK2B PTPN18 PTPN5 PTPRC PXDN QPCTL QRICH2 QTRT2 RAB11B RAB33A RAB3A RAB9A RABL6 RAC2 RAG1 RAP1GAP RAPGEF4 RARS1 RASA3 RASAL2 RASGEF1C RASGRP4 RASSF5 RBBP7 RBM10 RBM6 RC3H1 RCN3 RGS11 RGS12 RGS3 RHBDL1 RILPL1 RIPOR2 RLIG1 RNF145 RNF208 RNF215 ROR1 RPF1 RPH3AL RPP40 RPS10-NUDT3 RSPO1 RTN4R RTN4RL1 RUBCNL RUFY1 RUVBL1 S100A4 S100A8 S100A9 S100P SAMD1 SAMSN1 SASH3 SAXO4 SCARB2 SCN3A SCN3B SCNN1D SCX SDF4 SDHB SDHD SDK2 SEC14L2 SECTM1 SELL SEMA4A SEPTIN7 SERPINA1 SERPINB2 SGK1 SH2D3C SH3BP5 SIGLEC10 SIGLEC5 SIRAL2 SIRPB1 SKIC3 SKP1 SLC10A3 SLC11A1 SLC22A31 SLC25A17 SLC25A18 SLC25A23 SLC25A34 SLC26A11 SLC26A6 SLC2A6 SLC35E1 SLC38A8 SLC39A13 SLC50A1 SLC66A3 SLC6A8 SLC8A1 SLCO3A1 SLIT3 SLPI SMIM10L1 SMN1 SNAP25 SNORC SNRPE SNX2 SOBP SOCS3 SOD2 SORBS3 SORL1 SOX8 SPATA9 SPI1 SPON2 SPSB3 SRCAP SRSF7 SSBP1 SSC5D ST6GAL1 ST8SIA1 ST8SIA4 STAC2 STARD9 STAT1 STEAP1 STEAP4 STING1 STK11 STK17A STK3 STRADB STX6 STXBP4 SUCLG1 SULT1A3 SULT1A4 SULT4A1 SUSD4 SWAP70 SYK SYN1 SYNDIG1 SYNE4 SYT7 TACSTD2 TAF1B TBC1D10B TBC1D10C TBC1D17 TBC1D22A TBC1D23 TBC1D3E TBL1X TCAP TCEAL5 TCF12 TCF15 TDG TDRD10 TDRD12 TEKT3 TESK1 TF TG TGFB1I1 TGFBR2 TGFBR3L TGM2 THBD TIMMDC1 TIPARP TLR1 TLR2 TLR4 TM7SF2 TMC6 TMC8 TMEM100 TMEM126A TMEM138 TMEM154 TMEM167B TMEM229B TMEM260 TMEM33 TMEM41A TMEM59L TMEM71 TMEM94 TMLHE TMUB1 TNFRSF10C TNFRSF1B TNFSF10 TOM1L1 TPPP TRABD2A TRAPPC3 TREM1 TRIB3 TRIM22 TRIM56 TRIM58 TRMT10C TRPC4 TRPS1 TSFM TSPAN14 TSPOAP1 TSPYL2 TTC14 TTN TUBB1 TVP23C-CDRT4 TXNDC2 TXNIP TXNRD1 TYROBP UAP1L1 UBB UBE2W UBLCP1 UBR1 UBXN10 UCN UGP2 ULK3 UROD UTP20 UXS1 VAMP1 VASH1 VCL VEGFB VNN2 VPS37D VPS9D1 VRK2 VSIR VWA1 VWA5A WAS WDFY4 WDR12 WDR35 WDR54 WDR55 WDR59 WDR97 WNT3A XAB2 XIAP XIRP1 XYLT2 YOD1 ZBTB37 ZFPM1 ZGLP1 ZKSCAN1 ZMYND10 ZMYND19 ZNF227 ZNF251 ZNF263 ZNF280C ZNF358 ZNF395 ZNF548 ZNF559-ZNF177 ZNF596 ZNF629 ZNF667 ZNF768 ZNF777 ZNF786 ZNF860 ZSCAN1
Column: 41598_2024_56524_MOESM1_ESM.txt--name

Paper: PMC10940664
